Gene lists read by software from the paper's tables and supplementary files (Rummagene). Names were converted to human gene symbols, whatever the organism studied; row order is not kept.

Genes (5): CXCR4 GAPDH IL10 IL4 MMP2
Column: v2.xml-Table_1-Gene

Paper: PMC12560004
